Paper: PMC10092144
Gene lists read by software from the paper's tables and supplementary files (Rummagene). Names were converted to human gene symbols, whatever the organism studied; row order is not kept.

Column: HUMU-43-2234-s002.xlsx-Sheet1-Unnamed_4; HUMU-43-2234-s010.xlsx-Sheet1-Unnamed_4
Caption: of ~431x was determined for BAM files of all 372 probands (Supporting Information: Table **S5**)  Supporting information  Click here for additional data file
Genes (98): UNC119 TIMP3 LIPC COL4A5 C9 HMCN1 EFEMP1 PUS7 BCAR1 C1QTNF5 KCNV2 CEP250 POC1B ABCA1 PHF12 CFI AIPL1 RAB28 CFH CLN3 CERKL CNGB3 RAX2 HK1 OPN1MW CFHR2 FBN2 APOE SCN10A RS1 CD55 RPGRIP1 OPN1LW CRX CDH3 SPEF2 ADAM19 HTRA1 ESRRA RPGR MFSD8 RDH12 VPS13B CEP78 ARMS2 EYS TACC2 CNNM4 CRB1 ARHGEF18 TLCD3B RP1 CFHR3 PDE6H RDH5 COL8A1 CACNA2D4 CACNA1F GNAT2 GUCY2D GUCA1A ROM1 ELOVL4 CTNNA1 RP1L1 KIR2DL4 IMPG2 ADAM9 PROM1 BEST1 IFT81 RLBP1 OTX2 TULP1 PITPNM3 PRPH2 CETP CFB PDE6C CD46 CNGA3 SLC16A8 CFAP418 RXFP2 DRAM2 C3 CFHR1 ABCA4 IMPG1 OPN1SW C2 TTLL5 CFHR5 CDHR1 CABP4 RIMS1 NMNAT1 ATF6

Column: HUMU-43-2234-s012.xlsx-DIVs-Unnamed_1; HUMU-43-2234-s007.xlsx-DIVs-Unnamed_1
Caption: promotor activity were included. Details of all DIVs are listed in Supporting Information: Table **S2**  Supporting information  Click here for additional data file
Genes (9): CETP RPGR RPGRIP1 CNGB3 COL4A5 TULP1 GNAT2 ABCA1 ABCA4

Column: HUMU-43-2234-s015.xlsx-Sheet1-Supplementary_Table_S6_The_average_coverage_per_nucleotide_across_all_samples_in_MD_run_01_for_all_89_AMD-associated_SNPs_targeted_in_the_MD-smMIPs_panel; HUMU-43-2234-s003.xlsx-Sheet1-Supplementary_Table_S6_The_average_coverage_per_nucleotide_across_all_samples_in_MD_run_01_for_all_89_AMD-associated_SNPs_targeted_in_the_MD-smMIPs_panel
Caption: were targeted, 85 were moderately to well covered, as depicted in Supporting Information: Table **S6**  Supporting information  Click here for additional data file
Genes (50): CFHR5 VEGFA PILRA CLUL1 PPIL3 ABCA1 ACSL5 ME3 TRPM3 C3 TNFRSF10A LBP CETP TGFBR1 CFH APOE ADAM19 HTRA1 CFI CIMIP1 CTRB2 MMP9 TMEM97 CNN2 CPN1 IP6K3 RLBP1 SLC16A8 RAD51B RDH5 USP7 CSK NFKB1 COL8A1 ZNF385B TRPM1 BLOC1S1 B3GLCT C1orf21 COL4A3 ACAD10 TLR4 ULK3 C9 ARHGAP21 LIPC RIN3 LILRA3 KCNT2 ZBTB38

Column: HUMU-43-2234-s013.xlsx-Genes_completely_targeted-Supplementary_Table_S1_List_of_genes_targeted_in_the_MD-smMIPs_panel_and_reported_phenotypes_associated_with_each_gene; HUMU-43-2234-s005.xlsx-Genes_completely_targeted-Supplementary_Table_S1_List_of_genes_targeted_in_the_MD-smMIPs_panel_and_reported_phenotypes_associated_with_each_gene
Caption: Supporting information  Click here for additional data file
Genes (98): COL4A5 RLBP1 DRAM2 RPGR KCNV2 CFB RAX2 CFHR1 SLC16A8 TACC2 EYS CFHR2 CRB1 CACNA1F ELOVL4 ESRRA RIMS1 BEST1 OTX2 RAB28 C9 CETP SPEF2 RXFP2 RP1L1 EFEMP1 TULP1 OPN1LW TLCD3B UNC119 OPN1SW ATF6 KIR2DL4 CDH3 AIPL1 HK1 PITPNM3 CEP78 CFH CABP4 CACNA2D4 IMPG1 PRPH2 CD46 RPGRIP1 APOE RS1 RDH5 HMCN1 ROM1 ARHGEF18 RDH12 CERKL C3 C2 RP1 CNGA3 GNAT2 ABCA1 CFI IFT81 CRX MFSD8 CNNM4 NMNAT1 CTNNA1 POC1B GUCY2D COL8A1 ADAM19 IMPG2 PROM1 PUS7 CNGB3 PDE6C CDHR1 OPN1MW ARMS2 PDE6H CLN3 C1QTNF5 ABCA4 TIMP3 CFHR3 CFHR5 CFHR4 CEP250 TTLL5 ADAM9 BCAR1 LIPC PHF12 FBN2 HTRA1 GUCA1A CD55 VPS13B SCN10A

Column: HUMU-43-2234-s001.xlsx-Solved_causal_alleles-Unnamed_3; HUMU-43-2234-s001.xlsx-Solved_causal_alleles-Unnamed_10; HUMU-43-2234-s009.xlsx-Solved_causal_alleles-Unnamed_3; HUMU-43-2234-s009.xlsx-Solved_causal_alleles-Unnamed_10
Caption: Supporting information  Click here for additional data file
Genes (24): ABCA4 BEST1 RP1L1 CFAP418 PROM1 RPGR RLBP1 CDHR1 NMNAT1 PCARE CRX CNGA3 PDE6C CNNM4 PRPH2 RDH12 CNGB3 CERKL RP1 GUCA1A ROM1 IMPG2 EYS CACNA1F
